Paper: PMC9896241 (part 4 of 4)
Gene lists read by software from the paper's tables and supplementary files (Rummagene). Names were converted to human gene symbols, whatever the organism studied; row order is not kept.

Column: bmjresp-2022-001391supp003.xlsx-DEG_IPF_P_vs_CTR_P-Gene_Symbol
Genes (2300): AARS1 AASS ABCA13 ABCA3 ABCB1 ABCC5 ABCC8 ABCD2 ABHD12B ABTB3 ACADL ACAN ACKR1 ACOT1 ACOXL ACR ACSL1 ACSM3 ACSM5 ACSS2 ACTA2 ACTC1 ACTG2 ACTMAP ACVRL1 ACY3 ADAM12 ADAM23 ADAM28 ADAMTS14 ADAMTS16 ADAMTS2 ADAMTS5 ADAMTS8 ADAMTSL1 ADAMTSL2 ADARB1 ADCY5 ADCY8 ADCYAP1 ADD2 ADGB ADGRA2 ADGRB2 ADGRD1 ADGRF1 ADGRF4 ADGRF5 ADGRG3 ADGRG5 ADGRL2 ADGRL3 ADH6 ADH7 ADHFE1 ADIPOR2 ADORA1 ADRA1A ADRA1D ADRA2A ADRB1 AFAP1L1 AFF2 AFF3 AGBL2 AGER AGR2 AGR3 AGRP AGTPBP1 AGTR2 AIM2 AJAP1 AJUBA AK4 AK7 AK8 AK9 AKAP14 AKAP19 AKR1B10 ALDH1A3 ALDH1L1 ALDH3A1 ALDH3B2 ALDH6A1 ALKAL1 ALOX12 ALOX15 ALOX15B ALPL ALPP AMOTL2 AMPD1 AMPD3 AMTN ANGPTL6 ANGPTL7 ANK2 ANKDD1B ANKFN1 ANKK1 ANKMY1 ANKRD1 ANKRD18B ANKRD2 ANKRD29 ANKRD33B ANKRD53 ANKRD65 ANKUB1 ANLN ANO1 ANO4 ANTXR1 ANXA3 ANXA8 AOC1 AOC2 AOC3 AOX1 APLNR APOA1 APOBEC3B APOBEC3H APOBEC4 APOBR APOH ARG1 ARHGAP15 ARHGAP22 ARHGAP31 ARHGAP39 ARHGAP40 ARHGAP6 ARHGEF10 ARHGEF25 ARHGEF26 ARID5B ARK2C ARMC2 ARMC3 ARMH1 ARMH2 ARRB1 ARSL ART1 ARTN ARX ASB2 ASB5 ASIC1 ASPG ASPHD2 ASPN ASRGL1 ASTN2 ATP12A ATP1A2 ATP1B2 ATP6V0D2 ATP8A1 ATP8A2 ATP8B4 AURKB AZIN2 AZU1 B3GALNT1 B3GNT3 B3GNT6 B3GNT8 B4GALNT2 B4GALNT4 BAAT BACE2 BAIAP3 BARX2 BBOF1 BBOX1 BCAR3 BCAS1 BCAT1 BCHE BCL11A BCL11B BCL2L14 BCO2 BDKRB2 BDNF BEND5 BEND6 BEST4 BHLHE22 BICC1 BIK BIRC5 BIRC7 BLVRB BMAL2 BMF BMP2 BMP4 BMP7 BMPR1B BNC2 BOC BPIFA1 BPIFA2 BPIFB1 BPIFB2 BRI3 BRINP3 BRSK1 BTG4 BTLA BTNL8 BTNL9 BUB1B C11orf16 C12orf75 C15orf62 C1QB C1QTNF2 C1orf115 C1orf141 C1orf198 C1orf210 C1orf54 C1orf87 C2 C20orf96 C21orf58 C22orf15 C22orf23 C2CD4A C2orf81 C3orf70 C4B C5AR2 C6 C6orf118 C6orf141 C6orf52 C7orf57 C8orf34 C9orf152 CA1 CA2 CA3 CA4 CABCOCO1 CABYR CACNA2D2 CACNA2D3 CACNG6 CADM4 CAMK1G CAMP CAMSAP3 CAPN11 CAPN13 CAPN5 CAPN6 CAPNS2 CAPS CAPS2 CAPSL CARD11 CARMIL1 CARMIL2 CASKIN2 CASP12 CASP5 CASQ1 CASQ2 CASS4 CASZ1 CATIP CATSPERD CATSPERE CAV2 CAV3 CAVIN2 CBLN4 CBS CC2D2A CCBE1 CCDC13 CCDC136 CCDC138 CCDC141 CCDC146 CCDC148 CCDC157 CCDC160 CCDC17 CCDC170 CCDC181 CCDC184 CCDC187 CCDC190 CCDC191 CCDC24 CCDC3 CCDC30 CCDC33 CCDC34 CCDC39 CCDC40 CCDC60 CCDC68 CCDC74A CCDC74B CCDC78 CCDC81 CCDC85A CCK CCL11 CCL13 CCL14 CCL17 CCL19 CCL2 CCL21 CCL22 CCL26 CCL3 CCL3L3 CCL4L2 CCL5 CCL7 CCL8 CCN5 CCNA1 CCNA2 CCNB1 CCNB2 CCND2 CCND3 CCNE1 CCNO CCR7 CCR8 CD163 CD163L1 CD164L2 CD19 CD1A CD1B CD1E CD2 CD200 CD207 CD209 CD24 CD27 CD274 CD28 CD300LG CD302 CD3D CD3E CD48 CD5 CD5L CD6 CD70 CD79A CD79B CD8A CD8B CD96 CDC20 CDC25A CDC25B CDC42EP2 CDC45 CDCA2 CDCA3 CDCA7 CDH13 CDH2 CDH26 CDH3 CDH5 CDH6 CDHR3 CDHR4 CDKL5 CDKN2A CDKN2B CDKN3 CEACAM4 CEBPA CECR2 CEL CELSR2 CEMIP CEMIP2 CENPA CENPF CENPM CEP126 CEP128 CEP41 CEP55 CERKL CERS2 CFAP100 CFAP119 CFAP126 CFAP144 CFAP157 CFAP161 CFAP184 CFAP20DC CFAP210 CFAP251 CFAP263 CFAP276 CFAP298 CFAP299 CFAP300 CFAP43 CFAP44 CFAP45 CFAP46 CFAP47 CFAP52 CFAP53 CFAP54 CFAP57 CFAP58 CFAP61 CFAP65 CFAP69 CFAP70 CFAP73 CFAP74 CFAP77 CFAP90 CFAP91 CFAP95 CFAP96 CFB CFH CFI CGNL1 CH25H CHAC1 CHAD CHEK2 CHIT1 CHN1 CHODL CHP2 CHPT1 CHRD CHRDL2 CHRM1 CHRM2 CHRNA5 CHST6 CHST9 CIB2 CIBAR2 CILP2 CIMAP1B CIMAP3 CIMIP1 CIMIP2B CIMIP2C CIMIP5 CIMIP6 CITED1 CITED2 CKAP2L CKMT1A CKMT1B CLC CLCA2 CLCA4 CLCN4 CLCN5 CLDN1 CLDN10 CLDN16 CLDN18 CLDN2 CLDN22 CLDN5 CLEC10A CLEC11A CLEC14A CLEC4E CLEC4F CLEC9A CLIC2 CLIC5 CLIC6 CLMB CLSTN1 CLSTN3 CLU CLXN CMA1 CNFN CNGA4 CNIH2 CNN1 CNTD1 CNTN1 CNTN3 CNTN6 CNTNAP1 COBLL1 COCH COL10A1 COL14A1 COL15A1 COL17A1 COL1A1 COL1A2 COL22A1 COL24A1 COL26A1 COL3A1 COL4A4 COL4A6 COL7A1 COL8A2 COL9A2 COMP CORO2B CORO6 COXFA4L3 CP CPA3 CPA6 CPB2 CPE CPEB1 CPNE5 CPNE7 CPT1A CPT1C CPXM1 CPXM2 CR2 CRABP1 CRABP2 CRACR2A CRACR2B CRISP2 CRISPLD1 CRLF1 CROT CRTAC1 CRYM CSF2 CSF3R CSGALNACT1 CSPG5 CST1 CST2 CST5 CTH CTHRC1 CTLA4 CTSE CTSF CTSG CTSK CTSV CTXN1 CUBN CWH43 CXCL1 CXCL12 CXCL13 CXCL14 CXCL6 CXCL9 CXCR1 CXCR2 CXCR3 CXCR6 CXXC4 CYB561D2 CYGB CYP1A1 CYP24A1 CYP27C1 CYP2A13 CYP2A6 CYP2C8 CYP2F1 CYP2J2 CYP2S1 CYP3A5 CYP4X1 CYP51A1 CYSLTR1 DAPK2 DAPL1 DAPP1 DAW1 DCDC1 DCDC2B DCLK1 DCST2 DCXR DDIT4L DDTL DDX11 DEF6 DEFA3 DEFA4 DEFB124 DENND3 DEPDC1 DEPDC1B DEPDC7 DERL3 DES DEUP1 DGKA DHCR7 DIO1 DIO2 DIRAS1 DIRAS3 DLC1 DLEC1 DLG2 DLGAP5 DLK2 DLX5 DNAAF1 DNAAF11 DNAAF3 DNAAF4 DNAAF6 DNAAF8 DNAH10 DNAH11 DNAH12 DNAH2 DNAH3 DNAH5 DNAH6 DNAH7 DNAH9 DNAI1 DNAI2 DNAI3 DNAI4 DNAI7 DNAJA4 DNAJB13 DNAJC12 DNAJC22 DNALI1 DNER DNM1 DNM2 DOC2A DOCK9 DOK5 DPCD DPEP1 DPYSL3 DRC1 DRC10 DRC11 DRC2 DRC3 DRC7 DRC9 DRD1 DRD5 DSC3 DSCAML1 DSEL DSG3 DTHD1 DTX1 DTX2 DTX3 DUOX1 DUOXA1 DUSP19 DUSP5 DUSP7 DUSP8 DYDC1 DYDC2 DYNC2H1 DYNLRB2 DYNLT2B DYNLT5 DZANK1 DZIP1 DZIP1L DZIP3 E2F8 EBF3 ECEL1 ECHDC3 ECM2 ECRG4 ECT2L EDA2R EDARADD EDNRB EFCAB11 EFCAB12 EFCAB6 EFHB EFHC1 EFNB1 EFNB3 EGF EGFL6 EGFLAM EGR3 EHD2 EID3 ELANE ELAPOR1 ELAPOR2 ELK3 ELOVL2 ELOVL4 EMP2 ENAM ENC1 ENKUR ENO4 ENPP5 ENTPD1 ENTPD2 ENTPD3 ENTREP2 EPAS1 EPB41L5 EPHA3 EPHB3 EPHX3 EPN3 ERICH3 ERICH5 ERLN ERN2 ESAM ESM1 ESPN ESR1 ESR2 ESYT3 ETV1 EXOC3L1 EXTL1 EYA1 EYA2 F12 F2RL2 FABP6 FADS1 FAH FAIM2 FAM107A FAM131B FAM13C FAM162B FAM167A FAM169A FAM171B FAM177A1 FAM181A FAM216B FAM222A FAM227A FAM229B FAM43B FAM47E FAM81A FAM81B FAM89A FANCG FANK1 FAP FASLG FASN FAT2 FBLN2 FBLN5 FBLN7 FBXL13 FBXL2 FBXL22 FBXO15 FBXO16 FBXO32 FBXO36 FBXO41 FBXW9 FCER1A FCER2 FCGBP FCGR2B FCHO2 FCN3 FCRL2 FCRL5 FCRLA FCRLB FDCSP FERMT1 FFAR4 FGF1 FGF12 FGFR3 FGFR4 FGL1 FGR FHAD1 FHDC1 FHL2 FHOD3 FIBCD1 FKBP11 FKBP5 FLACC1 FLNC FLT3 FMO1 FMO5 FNDC1 FNDC11 FNDC4 FNDC5 FOLR3 FOXA2 FOXC1 FOXJ1 FOXL1 FOXO6 FOXP3 FREM1 FREM2 FRMD5 FRMD6 FRMPD2 FRZB FSIP1 FST FSTL3 FSTL4 FUT1 FUT2 FUT8 FXYD4 FZD3 FZD4 FZD5 GAB2 GABRP GAL3ST1 GALNT13 GALNT14 GALNT15 GALNT17 GALNT18 GALNT6 GAMT GAP43 GAS2L2 GATA2 GBP6 GCNT3 GCSAM GFOD1 GFRA1 GFRA3 GGH GGT1 GGT6 GGTLC1 GGTLC2 GINS1 GIPC2 GIPR GJB2 GJB3 GJB4 GJB5 GKN2 GLB1L GLB1L2 GLB1L3 GLDN GLI1 GLI2 GLT8D2 GLYATL2 GNA14 GNAL GNAO1 GNB3 GNMT GOLGA7B GOLM1 GOLT1A GP9 GPA33 GPBAR1 GPC3 GPHA2 GPIHBP1 GPM6A GPM6B GPR162 GPR18 GPR4 GPR85 GPR87 GPT GPX2 GPX3 GREM2 GRHL1 GRIA1 GRIA3 GRIK5 GRIN3B GSDMC GSDME GSTA2 GSTA3 GTF2H2 GTF2IRD1 GTSE1 GYG2 GYPC GZMA GZMH H1-3 H1-5 H2AC12 H2AC8 H2BC18 H2BC5 HAAO HABP2 HAGHL HAL HAPLN2 HAPLN3 HAS2 HDC HECW2 HELLS HERC3 HES2 HHAT HHATL HHLA2 HIF3A HILPDA HIP1 HJURP HLA-DOA HLA-DOB HMCN2 HMGB3 HMGCR HMGCS1 HMMR HNF1B HNF4G HOATZ HOGA1 HOPX HOXA5 HOXC4 HOXD8 HPCAL1 HPGD HPGDS HPN HPSE2 HR HRC HRH1 HS6ST2 HSD11B1 HSD17B13 HSD17B14 HSD17B2 HSD17B6 HSH2D HSPA12A HSPA12B HSPB3 HSPB7 HTR2A HTR3C HYAL1 HYAL2 HYDIN IBA57 IBSP ICA1L ICAM2 ICOSLG ID1 IDI1 IFITM1 IFNGR1 IFT172 IFT22 IFT27 IFT38 IFT56 IFT81 IFTAP IGDCC4 IGF1 IGFALS IGFBP2 IGFBP4 IGFBP7 IGFL1 IGFL2 IGLL5 IGSF9 IGSF9B IKZF2 IL11 IL13RA2 IL17RD IL18R1 IL18RAP IL1R2 IL1RN IL2RA IL2RB IL2RG IL33 IL33R IL4I1 IL5RA IL7 IL7R INAVA INF2 INHBB INMT IP6K3 IPCEF1 IQCH IQCK IQGAP3 IQUB IRAG1 IRF4 IRF6 IRF9 IRS2 IRX1 IRX2 IRX6 ISLR2 ISM1 ISYNA1 ITGA10 ITGA11 ITGA2B ITGA7 ITGB1BP2 ITGB4 ITGB7 ITGB8 ITGBL1 ITIH5 ITLN2 ITM2C ITPRID2 ITPRIPL1 IVL IZUMO1 JCAD JCHAIN JSRP1 KANK3 KATNAL2 KCNA5 KCND3 KCNE4 KCNF1 KCNH3 KCNJ11 KCNJ12 KCNJ16 KCNK2 KCNMA1 KCNMB2 KCNMB4 KCNN2 KCNN3 KCNN4 KCNRG KCNS1 KCP KCTD1 KCTD14 KDM5D KERA KHDRBS3 KIAA1549 KIAA1755 KIAA2012 KIF11 KIF19 KIF1C KIF20A KIF21A KIF24 KIF26B KIF2C KIF4A KIF6 KIF9 KIR2DS4 KL KLF15 KLHDC9 KLHL13 KLHL32 KLHL4 KLK10 KLK11 KLK12 KLK13 KLK14 KLK7 KPNA7 KRT1 KRT14 KRT16 KRT17 KRT23 KRT5 KRT6A KRT6B KRT75 LAG3 LAIR2 LAMA2 LAMA3 LAMB1 LAMC3 LAMP3 LAMP5 LARGE2 LAX1 LCA5 LCA5L LCK LCN2 LDB3 LDHD LDLR LDLRAD1 LDLRAD4 LEF1 LEFTY2 LEKR1 LEMD1 LEP LGALS2 LGALS4 LGALS7 LGALS7B LGI2 LGI3 LGR4 LGR6 LGSN LIF LIFR LILRB4 LIMCH1 LIMS2 LINGO1 LLGL2 LMCD1 LMF1 LMNTD1 LMO7 LMTK1 LMTK2 LNX2 LOC102723996 LOC400499 LONRF3 LOXL1 LOXL2 LOXL4 LPAR3 LPL LRGUK LRP2 LRP2BP LRRC10B LRRC15 LRRC17 LRRC18 LRRC23 LRRC27 LRRC32 LRRC34 LRRC4 LRRC43 LRRC46 LRRC49 LRRC4C LRRC55 LRRC56 LRRC63 LRRC71 LRRC73 LRRC74B LRRIQ1 LRRK2 LRRN1 LRTOMT LSS LTA LTB LTBP1 LTK LURAP1 LUZP2 LXN LY6D LY6H LY9 LYPD1 LYPD2 LYPD3 LYPD6B MACF1 MACROD2 MACROH2A2 MAK MAMDC2 MAOA MAP1A MAP2 MAP3K19 MAP3K7CL MAP4K2 MAP6 MAPK10 MAPK15 MAPK4 MAPK8IP1 MARCKSL1 MASP1 MAT1A MATN3 MB MCCC1 MCHR1 MCIDAS MDFI MDH1B MDK MEDAG MEFV MEGF9 MEI1 MEIG1 MELK MEOX1 MEX3A MFAP2 MFAP3L MFSD2A MGAM MGARP MIXL1 MKNK2 MKX MLF1 MLPH MME MMP1 MMP10 MMP11 MMP12 MMP13 MMP16 MMP24 MMP25 MMP3 MMP7 MND1 MNS1 MOK MORN2 MORN5 MOXD1 MPIG6B MPO MPP2 MPP3 MPPED2 MPST MRLN MROH9 MS4A1 MS4A15 MS4A2 MS4A3 MS4A8 MSLN MSMB MSMO1 MT1G MTTP MUC13 MUC16 MUC20 MUC21 MUC4 MUC5AC MUC5B MUCL1 MUCL3 MUSK MVD MXRA5 MYB MYBL1 MYBL2 MYBPC3 MYBPHL MYCBPAP MYH11 MYL4 MYO10 MYO1C MYO7B MYOCD MYOM1 MYRF MYZAP MZB1 N4BP3 NAALADL2 NAP1L3 NAT1 NAT14 NBEA NCAM1 NCAPG NCAPH NCCRP1 NCKAP5 NCMAP NCOR2 NCR1 NCR3LG1 NCS1 NDC80 NDRG4 NEBL NECAB1 NECTIN1 NECTIN4 NEDD9 NEK10 NEK11 NEK2 NEK5 NELL2 NES NET1 NEURL1B NEXN NFATC2 NFATC4 NFE2 NFE2L3 NGEF NGFR NHERF2 NHLRC4 NHS NID1 NIPAL4 NKD1 NLGN2 NLGN3 NLGN4X NLGN4Y NLRP12 NLRP3 NLRP6 NME5 NME9 NMNAT2 NNMT NOS2 NOSTRIN NOTCH4 NOVA1 NOVA2 NOXO1 NPHP1 NPM2 NPNT NPPA NPR1 NPR3 NPTX2 NQO1 NR0B2 NR4A3 NREP NRG2 NRG3 NRGN NRIP2 NRIP3 NRXN2 NRXN3 NSG1 NSUN7 NT5E NTF3 NTN1 NTRK1 NTRK2 NUDT10 NUF2 NUGGC NUP62CL NWD1 NXF3 OASL OCLN ODAD1 ODAD2 ODAD3 ODAD4 ODAM ODF2L OGN OLAH OLFM4 OLFML2A OLFML2B OMG OPLAH ORM1 ORM2 OSBPL3 OSBPL6 OSCP1 OSGIN1 OSGIN2 OSR2 OTUB2 OTX1 OVCH2 OXER1 OXTR P2RX5 P2RY10 P2RY6 P3H2 P3H3 P4HA3 PACRG PADI4 PAEP PAK1 PAK3 PAMR1 PAPPA PAPPA2 PAPSS2 PAQR5 PAQR7 PARD6B PARD6G PAX5 PAX9 PBK PBLD PCDH1 PCDH12 PCDH7 PCDHAC1 PCDHAC2 PCDHGC3 PCP4 PCSK1 PCSK1N PCSK9 PCYT1B PDCD1 PDCD4 PDE10A PDE3A PDE7B PDGFRA PDGFRL PDK4 PDLIM3 PDLIM4 PDP2 PDZD2 PDZD4 PEAK3 PEBP4 PECAM1 PEG10 PENK PERP PFKFB2 PFKP PFN2 PGC PGM2L1 PGM5 PHACTR1 PHACTR3 PHLDA1 PHLDB3 PHYHIP PI15 PIERCE1 PIERCE2 PIF1 PIH1D2 PIK3R6 PIM2 PIP5K1B PITX1 PKDCC PKHD1L1 PKIB PKN1 PLA1A PLA2G12B PLA2G1B PLA2G2D PLA2G3 PLA2G4F PLA2G7 PLAAT3 PLAG1 PLAU PLCB4 PLCD4 PLCH2 PLD4 PLEK2 PLEKHA4 PLEKHG4B PLEKHG6 PLEKHG7 PLEKHM3 PLEKHS1 PLIN2 PLIN5 PLK1 PLK2 PLLP PLN PLP1 PLPP2 PLPPR3 PLPPR4 PLVAP PLXDC1 PLXNA4 PMCH PMEL PMEPA1 PNCK PNMA8A PNMT PNOC PODNL1 PODXL2 POF1B POLR2J3 POPDC3 POSTN POU2AF1 POU2AF3 PPARG PPARGC1B PPFIA2 PPFIBP1 PPIL6 PPL PPM1E PPM1J PPOX PPP1R12B PPP1R14A PPP1R14C PPP1R1A PPP1R36 PPP1R42 PPP2R2B PPP4R4 PRDM1 PRDM8 PREX1 PRKCE PRKCZ PRKG2 PRMT8 PRODH PROK2 PROM1 PROM2 PROSER2 PRR15 PRR16 PRR18 PRR29 PRR36 PRRG3 PRRT2 PRRT3 PRRX1 PRRX2 PRSS1 PRSS12 PRSS2 PRSS22 PRSS8 PRTFDC1 PRTG PRTN3 PRUNE2 PRX PSCA PSD PSD3 PTCH2 PTCHD4 PTCRA PTGDR PTGDS PTGER1 PTGER3 PTGES PTGFRN PTH1R PTHLH PTPN21 PTPN7 PTPRB PTPRG PTPRM PTPRQ PTPRT PTPRZ1 PTTG1 PVR PYGM PZP RAB11FIP1 RAB17 RAB26 RAB36 RAB6B RAB7B RAB9B RABL2A RAD51B RAD54L RADIL RALGPS2 RAMP1 RAMP3 RAP1GAP RAPGEF5 RAPH1 RASAL1 RASD2 RASL10B RASSF6 RASSF8 RBM20 RBM24 RBMS2 RBP2 RBP5 RCAN2 RCOR2 RD3 REC8 REEP1 REEP2 REM1 RENBP RET RETREG1 RFX3 RGCC RGMA RGS1 RGS13 RGS22 RGS4 RHBDL1 RHBDL2 RHEBL1 RHEX RHOBTB2 RHOH RHOV RHOXF1 RHPN1 RIBC1 RIBC2 RIIAD1 RIMKLA RIMS4 RIPOR1 RMI2 RNASE2 RNASE3 RND2 RNF128 RNF150 RNF182 RNF207 ROBO1 ROBO4 ROPN1B ROPN1L ROR1 RP1 RPGRIP1L RPS6KA2 RPS6KA6 RRAD RRM2 RS1 RSPH1 RSPH10B RSPH10B2 RSPH14 RSPH4A RTKN2 RTN4RL1 RUBCNL RUNDC3B RUNX2 RUVBL1 RXFP1 RXRG S100A12 S100A2 S100A8 S100A9 S1PR1 SAA4 SACK1A SACK1D SAMD11 SAMD5 SASH1 SAXO2 SAXO4 SAXO6 SBK1 SCAMP5 SCARA3 SCD SCEL SCG2 SCG5 SCGB1A1 SCGB2A1 SCGB3A1 SCGB3A2 SCN1A SCN4B SCN7A SCUBE3 SCX SDC1 SDK2 SDS SEC14L2 SEC14L3 SEC14L4 SEL1L3 SELENOW SELP SERPINA6 SERPINB13 SERPINB3 SERPINB4 SERPINB5 SERPIND1 SERPINE2 SERPINF1 SERPINF2 SERPINI1 SERPINI2 SERTAD4 SERTM1 SESTD1 SFRP1 SFRP2 SFRP4 SFRP5 SFTA2 SFTPA1 SFTPA2 SFTPB SFTPC SFTPD SGCG SH2D1A SH2D3C SH3BGR SH3BP5 SH3GL2 SH3GL3 SHANK3 SHCBP1 SHE SHF SHISA2 SHISA3 SHISAL1 SHMT1 SHROOM2 SIDT1 SIGLEC10 SIGLEC11 SIGLEC12 SIGLEC15 SIGLEC5 SIK1 SIRAL2 SIRPG SIT1 SIX4 SKA1 SKA3 SLAMF1 SLAMF7 SLAMF8 SLAMF9 SLC10A4 SLC11A1 SLC14A1 SLC18A2 SLC19A3 SLC1A1 SLC22A15 SLC22A4 SLC23A1 SLC25A18 SLC26A9 SLC27A2 SLC27A3 SLC28A3 SLC29A2 SLC29A3 SLC29A4 SLC2A1 SLC35F2 SLC39A4 SLC39A8 SLC3A2 SLC44A4 SLC44A5 SLC45A3 SLC4A11 SLC4A3 SLC4A4 SLC4A5 SLC4A8 SLC51A SLC52A1 SLC5A5 SLC5A9 SLC68A1 SLC6A1 SLC6A20 SLC6A4 SLC7A11 SLC7A7 SLCO1C1 SLCO2A1 SLCO4A1 SLCO4C1 SLFN13 SLIT2 SLITRK6 SLN SMCO3 SMIM1 SMIM22 SMIM5 SMKR1 SMO SMOC1 SMOC2 SMOX SMPD3 SMPX SNAP25 SNCAIP SNX22 SNX24 SNX25 SORCS2 SORT1 SOSTDC1 SOWAHA SOX15 SOX2 SOX21 SOX4 SP140 SP6 SPA17 SPACA9 SPAG16 SPAG17 SPAG4 SPAG6 SPAG8 SPATA18 SPATA4 SPC25 SPDEF SPEF1 SPEF2 SPEG SPIB SPINK1 SPINK5 SPIRE1 SPMIP6 SPNS3 SPOCD1 SPOCK1 SPOCK2 SPOCK3 SPP1 SPRED3 SPRR1B SPRR2D SPRR2F SPRY4 SPRYD7 SPTBN1 SPTBN2 SQLE SRCIN1 SRGAP3 SRI SRPX SRRM3 SRSF12 SSC5D SSH2 SSPN SSTR1 ST6GAL2 ST6GALNAC1 ST6GALNAC3 ST8SIA1 STAB2 STAP1 STAP2 STARD13 STARD8 STAT4 STC2 STEAP1 STEAP3 STK32B STK33 STMN2 STMN3 STMND1 STOML3 STOX1 STRA6 STUM STX3 STXBP6 STYK1 SUGCT SULF1 SULF2 SULT1A1 SULT1A2 SULT1C4 SULT1E1 SUN2 SUSD2 SUSD4 SV2A SV2B SVEP1 SYDE2 SYN2 SYNDIG1 SYNGR1 SYNJ2 SYNPO2 SYNPO2L SYPL2 SYT12 SYT8 SYTL1 SYTL2 TAC1 TACC2 TACR1 TAGLN3 TAL1 TAMALIN TBX1 TBX2 TBX3 TCEAL5 TCEAL7 TCF21 TCF7 TCTN1 TCTN2 TDO2 TDRD10 TDRD9 TEAD4 TEK TEKT1 TEKT2 TEKT3 TEKT4 TENM4 TENT5B TENT5C TESC TESPA1 TEX26 TEX9 TF TFAP2A TFAP2C TFF1 TFPI TGFBI TGFBR2 TGFBR3 TGM1 TGM3 THAP2 THBS2 THBS4 THSD7B TIGD4 TIGIT TIMD4 TIMP3 TIMP4 TIPE1 TJP1 TLCD2 TLR4 TM4SF19 TMEM100 TMEM121 TMEM130 TMEM132D TMEM139 TMEM150B TMEM156 TMEM158 TMEM176A TMEM176B TMEM190 TMEM204 TMEM212 TMEM217 TMEM229A TMEM231 TMEM236 TMEM245 TMEM270 TMEM35A TMEM40 TMEM45A TMEM59L TMEM67 TMEM79 TMEM97 TMEM98 TMPRSS4 TMSB15A TMTC1 TNC TNFAIP6 TNFRSF13B TNFRSF17 TNFRSF18 TNFRSF19 TNFRSF21 TNFRSF25 TNFRSF9 TNIP3 TNN TNNC1 TNNI2 TNNT2 TNNT3 TNS2 TNS4 TOP2A TOR4A TOX2 TP53AIP1 TP53INP1 TP63 TP73 TPBG TPPP3 TPSAB1 TPST2 TPX2 TRAF5 TREM2 TRERF1 TRIB3 TRIL TRIM17 TRIM2 TRIM29 TRIM36 TRIM45 TRIM55 TRIM59 TRIM6 TRIP13 TRO TROAP TRPC3 TRPM6 TRPS1 TRPV4 TRPV6 TSGA10 TSHZ2 TSNAXIP1 TSPAN1 TSPAN11 TSPAN19 TSPAN2 TSPAN33 TSPAN6 TSPAN8 TTC16 TTC21A TTC23L TTC29 TTC39A TTC6 TTK TTLL10 TTLL6 TTLL9 TUB TUBA1A TUBB1 TUBB2B TUFT1 TUSC3 TVP23A TWIST1 TWIST2 TXNRD1 TYMS UBASH3A UBE2C UBXN10 UCN2 UGCG UGT1A6 UHRF1 ULBP1 ULBP2 UNC13B UNC13D UNC5CL UPK3A USH1C USHBP1 USP13 USP2 USP53 VANGL2 VASH2 VAT1L VCAM1 VEGFD VEPH1 VGLL1 VGLL3 VILL VIPR1 VNN2 VPREB3 VSIG10 VSIG4 VSNL1 VSTM2L VTCN1 VWA1 VWA3A VWA3B VWA7 VWCE WASF3 WDR38 WDR49 WDR54 WDR72 WDR86 WDR90 WDR93 WEE1 WFDC10B WFDC12 WFDC2 WFS1 WHRN WIPF3 WNK2 WNT10A WNT10B WNT4 WNT5B WRAP53 WSCD2 WWC2 WWC3 XG XIRP1 ZAP70 ZBBX ZBED2 ZBP1 ZBTB16 ZBTB32 ZBTB7C ZCCHC18 ZDHHC19 ZFHX2 ZFP92 ZMAT3 ZMYND10 ZMYND12 ZNF154 ZNF214 ZNF273 ZNF385B ZNF385D ZNF423 ZNF436 ZNF440 ZNF467 ZNF469 ZNF474 ZNF521 ZNF683 ZNF711 ZSCAN4 ZWINT

Column: bmjresp-2022-001391supp003.xlsx-DEG_IPF_P_vs_IPF_C-Ensembl_ID
Genes (840): AADAC ABCC8 ACADL ACKR4 ACVRL1 ADAMTSL3 ADGB ADGRE1 ADGRG2 ADGRL2 ADRA1D ADRB1 AFAP1L1 AFF2 AFF3 AGBL2 AGR2 AGR3 AGTR1 AK7 AK8 AKAP14 ALDH3B2 ALOX12 ANGPT1 ANGPTL7 ANKFN1 ANKK1 ANKRD1 ANKRD18B ANKRD65 ANO3 ANO4 ANXA3 ANXA8 AOC1 APLN APOL3 AQP10 ARAP3 ARG1 ARHGAP31 ARHGAP40 ARHGEF10 ARHGEF26 ARMC3 ARMH2 ART1 ARX ASRGL1 B3GALNT1 B3GALT2 B3GNT3 B4GALNT2 B9D1 BAALC BACH2 BAIAP3 BARX2 BBOX1 BDH1 BEST4 BGN BMP3 BMPR1B BMPR2 BPIFA1 BPIFA2 BPIFB1 BTNL8 C11orf16 C15orf62 C18orf54 C1orf87 C20orf202 C21orf58 C22orf15 C22orf23 C2orf72 C4B C6 C6orf118 C6orf52 CA1 CA3 CA4 CA9 CABP4 CACNG6 CALCRL CAMP CAPN13 CAPNS2 CAPS CASP5 CATIP CAV2 CAVIN2 CBLC CCDC102B CCDC13 CCDC17 CCDC170 CCDC187 CCDC33 CCDC60 CCDC68 CCDC74A CCDC74B CCDC78 CCDC81 CCDC85A CCL11 CCL7 CCM2L CCN3 CCNA1 CCNO CD101 CD164L2 CD274 CD5L CD93 CDC20B CDH19 CDH26 CDH3 CDH5 CDHR3 CDHR4 CDKN2B CDO1 CEACAM5 CEACAM6 CEMIP2 CES4A CETP CFAP100 CFAP119 CFAP126 CFAP144 CFAP157 CFAP184 CFAP20DC CFAP210 CFAP251 CFAP263 CFAP276 CFAP300 CFAP43 CFAP45 CFAP46 CFAP52 CFAP53 CFAP57 CFAP58 CFAP61 CFAP65 CFAP70 CFAP73 CFAP74 CFAP77 CFAP90 CFAP91 CFAP96 CFTR CHIT1 CHRDL2 CHRM1 CHRM2 CHST6 CIBAR2 CIMAP3 CIMIP1 CIMIP2B CIMIP2C CIMIP5 CKMT1A CKMT1B CLDN5 CLEC1A CLEC3B CLEC4M CLIC6 CLXN CNFN CNGA4 CNIH2 COL17A1 COL4A1 COL4A2 COL6A6 COL7A1 CORIN COX4I2 CP CRABP2 CRLF1 CRMP1 CRYM CTSE CTXN1 CWH43 CX3CL1 CX3CR1 CXCL1 CXCL10 CXCL11 CXCL9 CYP27C1 CYP3A5 CYP4F3 DAW1 DCDC1 DCDC2B DDIT4L DEFA3 DEFB4A DES DEUP1 DHH DIO1 DKK2 DLC1 DLEC1 DLK2 DNAAF1 DNAAF3 DNAAF8 DNAH10 DNAH12 DNAH2 DNAH3 DNAH6 DNAH7 DNAH9 DNAI1 DNAI2 DNAI3 DNAI7 DNAJB13 DNAJC12 DNER DOC2A DOCK6 DOK6 DRC1 DRC10 DRC11 DRC2 DRC3 DRC7 DSC3 DYDC2 DYNLT5 EDNRB EFCAB12 EFCAB6 EFNB2 ELAPOR1 ELF3 ELF5 ELN EMCN ENG ENKUR ENTPD2 ENTPD3 ENTREP2 EPAS1 EPN3 ERICH3 ERLN ERN2 ESAM ESM1 ESPN EXOC3L1 EYA2 EYA4 F2R FA2H FABP6 FAIM2 FAM107A FAM171A2 FAM181A FAM222A FAM227A FAM81B FAM89A FANK1 FAT2 FAT3 FAXDC2 FBXO15 FCGBP FCGR3A FCN3 FCRL6 FERMT1 FGF12 FGFBP2 FHAD1 FHL5 FHOD3 FIBCD1 FKBP5 FLI1 FMO3 FOLR3 FOXA1 FOXD1 FOXJ1 FOXS1 FRAS1 FRMD4A FUT1 FUT2 FZD4 GABRB2 GALNT13 GALNT14 GAS2L2 GBP1 GBP4 GGT6 GIMAP5 GIMAP6 GIMAP8 GIPR GJA5 GJB3 GJB4 GJB5 GLB1L2 GLB1L3 GLDN GNLY GP9 GPA33 GPM6A GPR137C GPR87 GPX2 GPX3 GRIA1 GRIN3B GRK5 GSTA3 GUCY1A2 GYPE GZMH H4C11 H4C12 HBA2 HBB HECW2 HEG1 HERC3 HEY1 HHATL HHLA2 HOATZ HP HPGD HS3ST6 HS6ST2 HSPA12B HSPB8 HTR2B HTR3C HYAL1 HYAL2 HYDIN ICAM2 IFI27 IFIT3 IGFL1 IGFL2 IGSF9 IL18R1 IL18RAP IL21R IL32 IL33R IL5RA IL7R INHBB INSC IQUB IRX3 ITGA2B ITGB4 ITGBL1 ITLN2 IVL JAM3 JCAD KANK4 KCNF1 KCNH3 KCNIP1 KCNJ16 KCNK17 KCNK5 KCNMB4 KCNN2 KCNRG KIAA0319 KIAA2012 KIF19 KIR2DS4 KL KLHDC7A KLHDC9 KLHL32 KLK10 KLK11 KLK12 KLK13 KLK14 KLRD1 KLRF1 KRT13 KRT16 KRT17 KRT5 KRT6A L1TD1 LAMB1 LAMC3 LARGE2 LCA5L LCN2 LDB2 LDLRAD1 LEFTY2 LGALS7B LGSN LIAT1 LIFR LILRA1 LPL LRRC10B LRRC23 LRRC32 LRRC4 LRRC43 LRRC46 LRRC51 LRRC56 LRRC71 LRRC73 LRRC74B LRRIQ1 LRRN3 LTBP2 LTK LUZP2 LY6D LY6H LYPD5 LYZ MAK MAP1LC3C MAP2 MAP3K19 MAP4K2 MAP7D2 MAPK15 MARCHF10 MASP1 MAT1A MATN3 MCIDAS MDH1B MEIG1 MELTF MEST MET METTL27 MFAP5 MGAM MGARP MGAT5B MMP1 MMP12 MMP13 MMP7 MOCS1 MOGAT1 MORN5 MPIG6B MRLN MS4A6E MUC21 MUC4 MUC5B MUCL1 MYCBPAP MYO7B MYZAP N4BP3 NALCN NCAM2 NCKAP5 NCR1 NDRG4 NECTIN1 NECTIN4 NEK10 NEK5 NETO2 NEURL3 NGEF NHLRC4 NID1 NIPAL4 NKG7 NLGN4X NME5 NME9 NMNAT2 NMU NMUR1 NMUR2 NOS2 NOSTRIN NOTCH4 NOX4 NPNT NPR1 NPR3 NRCAM NRG3 NRK NSG1 NTNG1 NTNG2 NXF3 OASL ODAD1 ODAD2 ODAD3 ODAD4 ODAM OLAH OLFM4 OSCP1 OTX1 OVCH1 P2RY14 PACRG PADI4 PAEP PAG1 PALD1 PAPPA2 PAPSS2 PAX9 PCDH1 PCDH12 PCDH17 PCDH18 PCDHGA12 PCDHGB5 PCDHGB7 PCOLCE2 PCSK1 PCTP PDCD1LG2 PDE8B PDGFB PECAM1 PHEX PIERCE1 PIEZO2 PIGR PIH1D2 PKDCC PKNOX2 PLA1A PLCH2 PLEKHG4B PLEKHS1 PLIN4 PLLP PLPP2 PLSCR4 PPFIBP1 PPIL6 PPM1E PPP1R14C PREX1 PRF1 PRKCE PRMT8 PROM1 PROM2 PRR18 PRR29 PRX PTN PTPRB PTPRG PTPRT PXDN PZP QKI RAB36 RAB39B RALA RAMP2 RAMP3 RANBP3L RAPGEF4 RAPGEF5 RASIP1 RASSF10 RASSF6 RASSF8 RBMS2 REEP2 RGCC RGN RGS18 RGS9 RHOV RIBC1 RIBC2 RIIAD1 RNF182 RNF39 ROBO2 ROBO4 ROPN1B ROPN1L RP1 RPRM RS1 RSAD2 RSPH1 RSPH10B RSPH10B2 RSPH14 RSPH4A RTKN2 RUNDC3B RXFP1 RXRG RYR2 S100A12 S100A2 S100A3 S1PR1 SAA1 SAA2 SACK1A SAMD14 SAMD9L SASH1 SAXO4 SCG2 SCGB1A1 SCGB3A1 SCGB3A2 SCNN1B SEMA3A SEMA3G SEMA5A SEMA6D SEMA7A SERPINB2 SERPIND1 SERPINI2 SFRP4 SGCG SGIP1 SH2D1B SH2D3C SH3GL2 SHISA3 SHROOM4 SIX4 SLC14A1 SLC19A3 SLC23A1 SLC24A4 SLC26A2 SLC44A4 SLC4A11 SLC4A5 SLC51A SLC52A1 SLC5A4 SLC5A5 SLC5A9 SLC6A4 SLCO2A1 SLIT2 SLN SLPI SMCO3 SMIM22 SMKR1 SORCS2 SOST SOSTDC1 SOWAHA SOX2 SP6 SPA17 SPACA9 SPAG17 SPAG6 SPAG8 SPARC SPATA18 SPDEF SPEF1 SPIN4 SPINK5 SPMIP6 SPOCK2 SPP1 SPRR1B SPRR2D SPRR2F SPRY4 SPTBN2 SRCIN1 SSH2 SSTR1 ST6GALNAC1 STARD13 STARD4 STARD8 STC2 STK33 STMND1 STOX1 STRA6 STX12 STXBP6 SULT1C4 SUSD4 SYN2 SYT8 TACR1 TAL1 TBX21 TBX3 TBX5 TEK TEKT1 TEKT2 TEKT3 TEKT4 TF TFAP2A TFAP2C TGM3 THSD1 TJP3 TLR4 TMC4 TMC7 TMEM100 TMEM130 TMEM169 TMEM184A TMEM190 TMEM204 TMEM212 TMEM231 TMEM26 TMEM270 TMEM40 TMEM45A TMEM59L TMIGD2 TMPRSS4 TMSB15A TNR TNS4 TOX2 TP53AIP1 TP63 TP73 TPPP3 TRIM17 TRIM29 TRIM55 TRPC3 TRPV4 TSNAXIP1 TSPAN1 TSPAN12 TTC16 TTC29 TTLL10 TTLL6 TTLL9 TUBB1 TXK UBXN10 UCN2 UGT1A6 UGT2B4 ULBP1 ULBP2 USP2 VEGFC VEGFD VGLL3 VIPR1 VSTM2L VTCN1 VWA3A VWA3B VWA7 VWCE WARS1 WDR38 WDR54 WDR93 WFDC2 WNK2 WNT2B WNT4 WNT7B XAGE2 ZBBX ZBTB16 ZEB1 ZMYND10 ZMYND12 ZNF750 ZSCAN4

Column: bmjresp-2022-001391supp003.xlsx-DEG_IPF_P_vs_IPF_C-Gene_Symbol
Genes (840): AADAC ABCC8 ACADL ACKR4 ACVRL1 ADAMTSL3 ADGB ADGRE1 ADGRG2 ADGRL2 ADRA1D ADRB1 AFAP1L1 AFF2 AFF3 AGBL2 AGR2 AGR3 AGTR1 AK7 AK8 AKAP14 ALDH3B2 ALOX12 ANGPT1 ANGPTL7 ANKFN1 ANKK1 ANKRD1 ANKRD18B ANKRD65 ANO3 ANO4 ANXA3 ANXA8 AOC1 APLN APOL3 AQP10 ARAP3 ARG1 ARHGAP31 ARHGAP40 ARHGEF10 ARHGEF26 ARMC3 ARMH2 ART1 ARX ASRGL1 B3GALNT1 B3GALT2 B3GNT3 B4GALNT2 B9D1 BAALC BACH2 BAIAP3 BARX2 BBOX1 BDH1 BEST4 BGN BMP3 BMPR1B BMPR2 BPIFA1 BPIFA2 BPIFB1 BTNL8 C11orf16 C15orf62 C18orf54 C1orf87 C20orf202 C21orf58 C22orf15 C22orf23 C2orf72 C2orf81 C4B C6 C6orf118 C6orf52 CA1 CA3 CA4 CA9 CABP4 CACNG6 CALCRL CAMP CAPN13 CAPNS2 CAPS CASP12 CASP5 CATIP CAV2 CAVIN2 CBLC CCDC102B CCDC13 CCDC17 CCDC170 CCDC187 CCDC33 CCDC60 CCDC68 CCDC74A CCDC74B CCDC78 CCDC81 CCDC85A CCL11 CCL7 CCM2L CCNA1 CCNO CD101 CD164L2 CD274 CD5L CD93 CDC20B CDH19 CDH26 CDH3 CDH5 CDHR3 CDHR4 CDKN2B CDO1 CEACAM5 CEACAM6 CEMIP2 CES4A CETP CFAP100 CFAP119 CFAP126 CFAP144 CFAP157 CFAP184 CFAP20DC CFAP210 CFAP251 CFAP263 CFAP276 CFAP300 CFAP43 CFAP45 CFAP46 CFAP52 CFAP53 CFAP57 CFAP58 CFAP61 CFAP65 CFAP70 CFAP73 CFAP74 CFAP77 CFAP90 CFAP91 CFAP96 CFTR CHIT1 CHRDL2 CHRM1 CHRM2 CHST6 CIBAR2 CIMAP3 CIMIP1 CIMIP2B CIMIP2C CIMIP5 CKMT1A CKMT1B CLDN5 CLEC1A CLEC3B CLEC4M CLIC6 CLXN CNFN CNGA4 CNIH2 COL17A1 COL4A1 COL4A2 COL6A6 COL7A1 CORIN COX4I2 CP CRABP2 CRLF1 CRMP1 CRYM CTSE CTXN1 CWH43 CX3CL1 CX3CR1 CXCL1 CXCL10 CXCL11 CXCL9 CYP27C1 CYP3A5 CYP4F3 DAW1 DCDC1 DCDC2B DDIT4L DEFA3 DEFB4A DES DEUP1 DHH DIO1 DKK2 DLC1 DLEC1 DLK2 DNAAF1 DNAAF3 DNAAF8 DNAH10 DNAH12 DNAH2 DNAH3 DNAH6 DNAH7 DNAH9 DNAI1 DNAI2 DNAI3 DNAI7 DNAJB13 DNAJC12 DNER DOC2A DOCK6 DOK6 DRC1 DRC10 DRC11 DRC2 DRC3 DRC7 DSC3 DYDC2 DYNLT5 EDNRB EFCAB12 EFCAB6 EFNB2 ELAPOR1 ELF3 ELF5 ELN EMCN ENG ENKUR ENTPD2 ENTPD3 ENTREP2 EPAS1 EPN3 ERICH3 ERLN ERN2 ESAM ESM1 ESPN EXOC3L1 EYA2 EYA4 F2R FA2H FABP6 FAIM2 FAM107A FAM171A2 FAM181A FAM222A FAM227A FAM81B FAM89A FANK1 FAT2 FAT3 FAXDC2 FBXO15 FCGBP FCGR3A FCN3 FCRL6 FERMT1 FGF12 FGFBP2 FHAD1 FHL5 FHOD3 FIBCD1 FKBP5 FLI1 FMO3 FOLR3 FOXA1 FOXD1 FOXJ1 FOXS1 FRAS1 FRMD4A FUT1 FUT2 FZD4 GABRB2 GALNT13 GALNT14 GAS2L2 GBP1 GBP4 GGT6 GIMAP5 GIMAP6 GIMAP8 GIPR GJA5 GJB3 GJB4 GJB5 GLB1L2 GLB1L3 GLDN GNLY GP9 GPA33 GPM6A GPR137C GPR87 GPX2 GPX3 GRIA1 GRIN3B GRK5 GSTA3 GUCY1A2 GYPE GZMH H4C11 H4C12 HBA2 HBB HECW2 HEG1 HERC3 HEY1 HHATL HHLA2 HOATZ HP HPGD HS3ST6 HS6ST2 HSPA12B HSPB8 HTR2B HTR3C HYAL1 HYAL2 HYDIN ICAM2 IFI27 IFIT3 IGFL1 IGFL2 IGSF9 IL18R1 IL18RAP IL21R IL32 IL33R IL5RA IL7R INHBB INSC IQUB IRX3 ITGA2B ITGB4 ITGBL1 ITLN2 IVL JAM3 JCAD KANK4 KCNF1 KCNH3 KCNIP1 KCNJ16 KCNK17 KCNK5 KCNMB4 KCNN2 KCNRG KIAA0319 KIAA2012 KIF19 KIR2DS4 KL KLHDC7A KLHDC9 KLHL32 KLK10 KLK11 KLK12 KLK13 KLK14 KLRD1 KLRF1 KRT13 KRT16 KRT17 KRT5 KRT6A L1TD1 LAMB1 LAMC3 LARGE2 LCA5L LCN2 LDB2 LDLRAD1 LEFTY2 LGALS7B LGSN LIAT1 LIFR LILRA1 LPL LRRC10B LRRC23 LRRC32 LRRC4 LRRC43 LRRC46 LRRC56 LRRC71 LRRC73 LRRC74B LRRIQ1 LRRN3 LRTOMT LTBP2 LTK LUZP2 LY6D LY6H LYPD5 LYZ MAK MAP1LC3C MAP2 MAP3K19 MAP4K2 MAP7D2 MAPK15 MASP1 MAT1A MATN3 MCIDAS MDH1B MEIG1 MELTF MEST MET METTL27 MFAP5 MGAM MGARP MGAT5B MMP1 MMP12 MMP13 MMP7 MOCS1 MOGAT1 MORN5 MPIG6B MRLN MS4A6E MUC21 MUC4 MUC5B MUCL1 MYCBPAP MYO7B MYZAP N4BP3 NALCN NCAM2 NCKAP5 NCR1 NDRG4 NECTIN1 NECTIN4 NEK10 NEK5 NETO2 NEURL3 NGEF NHLRC4 NID1 NIPAL4 NKG7 NLGN4X NME5 NME9 NMNAT2 NMU NMUR1 NMUR2 NOS2 NOSTRIN NOTCH4 NOX4 NPNT NPR1 NPR3 NRCAM NRG3 NRK NSG1 NTNG1 NTNG2 NXF3 OASL ODAD1 ODAD2 ODAD3 ODAD4 ODAM OLAH OLFM4 OSCP1 OTX1 OVCH1 P2RY14 PACRG PADI4 PAEP PAG1 PALD1 PAPPA2 PAPSS2 PAX9 PCDH1 PCDH12 PCDH17 PCDH18 PCDHGA12 PCDHGB5 PCDHGB7 PCOLCE2 PCSK1 PCTP PDCD1LG2 PDE8B PDGFB PECAM1 PHEX PIERCE1 PIEZO2 PIGR PIH1D2 PKDCC PKNOX2 PLA1A PLCH2 PLEKHG4B PLEKHS1 PLIN4 PLLP PLPP2 PLSCR4 PPFIBP1 PPIL6 PPM1E PPP1R14C PREX1 PRF1 PRKCE PRMT8 PROM1 PROM2 PRR18 PRR29 PRX PTN PTPRB PTPRG PTPRT PXDN PZP QKI RAB36 RAB39B RALA RAMP2 RAMP3 RANBP3L RAPGEF4 RAPGEF5 RASIP1 RASSF10 RASSF6 RASSF8 RBMS2 REEP2 RGCC RGN RGS18 RGS9 RHOV RIBC1 RIBC2 RIIAD1 RNF182 RNF39 ROBO2 ROBO4 ROPN1B ROPN1L RP1 RPRM RS1 RSAD2 RSPH1 RSPH10B RSPH10B2 RSPH14 RSPH4A RTKN2 RUNDC3B RXFP1 RXRG RYR2 S100A12 S100A2 S100A3 S1PR1 SAA1 SAA2 SACK1A SAMD14 SAMD9L SASH1 SAXO4 SCG2 SCGB1A1 SCGB3A1 SCGB3A2 SCNN1B SEMA3A SEMA3G SEMA5A SEMA6D SEMA7A SERPINB2 SERPIND1 SERPINI2 SFRP4 SGCG SGIP1 SH2D1B SH2D3C SH3GL2 SHISA3 SHROOM4 SIX4 SLC14A1 SLC19A3 SLC23A1 SLC24A4 SLC26A2 SLC44A4 SLC4A11 SLC4A5 SLC51A SLC52A1 SLC5A4 SLC5A5 SLC5A9 SLC6A4 SLCO2A1 SLIT2 SLN SLPI SMCO3 SMIM22 SMKR1 SORCS2 SOST SOSTDC1 SOWAHA SOX2 SP6 SPA17 SPACA9 SPAG17 SPAG6 SPAG8 SPARC SPATA18 SPDEF SPEF1 SPIN4 SPINK5 SPMIP6 SPOCK2 SPP1 SPRR1B SPRR2D SPRR2F SPRY4 SPTBN2 SRCIN1 SSH2 SSTR1 ST6GALNAC1 STARD13 STARD4 STARD8 STC2 STK33 STMND1 STOX1 STRA6 STX12 STXBP6 SULT1C4 SUSD4 SYN2 SYT8 TACR1 TAL1 TBX21 TBX3 TBX5 TEK TEKT1 TEKT2 TEKT3 TEKT4 TF TFAP2A TFAP2C TGM3 THSD1 TJP3 TLR4 TMC4 TMC7 TMEM100 TMEM130 TMEM169 TMEM184A TMEM190 TMEM204 TMEM212 TMEM231 TMEM26 TMEM270 TMEM40 TMEM45A TMEM59L TMIGD2 TMPRSS4 TMSB15A TNR TNS4 TOX2 TP53AIP1 TP63 TP73 TPPP3 TRIM17 TRIM29 TRIM55 TRPC3 TRPV4 TSNAXIP1 TSPAN1 TSPAN12 TTC16 TTC29 TTLL10 TTLL6 TTLL9 TUBB1 TXK UBXN10 UCN2 UGT1A6 UGT2B4 ULBP1 ULBP2 USP2 VEGFC VEGFD VGLL3 VIPR1 VSTM2L VTCN1 VWA3A VWA3B VWA7 VWCE WARS1 WDR38 WDR54 WDR93 WFDC2 WNK2 WNT2B WNT4 WNT7B XAGE2 ZBBX ZBTB16 ZEB1 ZMYND10 ZMYND12 ZNF750 ZSCAN4
